Paper: PMC10146727
Source: Rummagene, which extracts columns of genes from supplementary tables. Genes are given as human symbols even where the study used another organism, and not in the table's order.

Column: life-13-00998.nxml--Factor
Caption: expression of ITGB2, RAC2, ITGAM, and CXCL10 was associated with better overall survival (OS) (**Table 2**)  The Cox regression analysis results of the hub genes and clinicopathological variables in the TCGA-BRCA groupHR (95%CI)TLR4CYBBNCF1NCF2S100A8S100A9ITGB2RAC2ITGAMCYBAICAM1CXCL10CXCR3ITGALAgeRaceT stage(T2 vs. T1, T3/T4 vs. T1)4.427 (0.858–22.838)N stage(N1/N2/N3 vs. N0)
Genes (14): NCF2, CXCR3, ICAM1, CYBA, S100A9, ITGAL, CXCL10, ITGB2, TLR4, S100A8, CYBB, ITGAM, RAC2, NCF1
